Source: Rummagene, which extracts columns of genes from supplementary tables. Genes are given as human symbols even where the study used another organism, and not in the table's order.

Genes (848): NPC1, ATOSA, CALU, MC5R, ERCC3, LYRM7, FAP, PEX3, PTPN13, PALMD, OXCT1, PANK2, TTC21B, CCL5, SPATA6, TMEM59, PALS1, FNDC1, DCTN3, SAP18, ZCCHC9, E2F5, ACYP1, FGGY, HEATR4, SYTL2, ARHGAP12, ARL6IP5, PAM, SNX24, ACADVL, PLOD2, PIAS2, PTX3, ERP44, NR3C1, CST3, DUSP10, WASHC3, TNFAIP6, MTFR1L, LAP3, EHBP1, TTPA, HDDC2, EGLN1, ZDHHC2, NRP2, FAM149A, SLC36A2, ATP1B1, ADGRG6, COCH, PPIP5K1, TRIP4, SORBS2, SSR3, COL4A2, ATP5MF, OCIAD2, RNF13, HSD11B1, PHF14, NTN4, ALG6, GPD1, HSDL2, SHOX2, FAM117B, PPP1R9A, CALML4, TMEM237, ST3GAL5, MYL9, ZMYM2, NANS, HSPG2, ARMCX3, ISM1, NR1H3, TPM1, CP, ZNF462, VMA12, VCAN, MRPL27, VPS13A, P4HA2, CHMP5, MEA1, MCEE, DNAJC12, CCNG2, KANSL2, ASPA, POLR2M, CDC50A, CCDC69, DNAJC21, THRSP, SLC44A1, GGCX, SDC2, RARS2, CDKL2, CYB5A, SPRY2, RUFY2, MITF, PLAU, CYP4V2, HSD11B2, UQCRQ, ANKEF1, TATDN1, CPED1, PSMB5, EMC1, RCN1, AMN1, INSIG2, CACNA2D3, PTGR2, AIMP1, EDIL3, DCTN6, CNMD, COMMD7, PPARGC1A, AMACR, TSPAN15, DTD2, TSPAN12, INCA1, LEF1, ACADL, ENPP3, WASHC5, VEGFA, GORASP2, LAMA4, GPC3, TAFA1, IGFBP6, MIB1, ITGBL1, CTNNBL1, NID1, NPR3, OMA1, BEND6, TJP2, CEP15, IL6ST, QDPR, VPS37A, HSPB8, CISD1, PEX5, TRIO, CAV1, ERLEC1, ZNF622, BMP5, PEX13, SCIN, KRCC1, APOA2, PIGS, EMC4, ATP6AP2, ARHGEF9, DAAM1, ADRA2A, CDC42BPA, FAM25A, CHCHD6, HACL1, DDRGK1, NMRK1, VTI1B, P3H2, SEC23IP, PRRX1, PTPN14, LRIG1, CASP6, NUDT9, EEA1, SLC25A3, FABP5, COPB1, TATDN3, FZD6, PRXL2C, VDAC1, UAP1, RPP25L, TARS3, SLC25A33, UGDH, NDUFA12, RAB3GAP2, MT3, GPR85, VMP1, RAB30, PARVA, ACO1, SLC12A4, HSPB2, MSRB3, VWF, YTHDF3, STAMBP, JUN, ULK2, UFSP2, NLN, BBS5, PDGFC, EPB41L2, RPAP3, AQP7, SFRP2, PLEKHA8, MMP19, CAMSAP2, CD36, DYNC2LI1, NFIB, PRKRA, RHOB, GTF3C3, ITPRID2, MOCOS, FAM114A2, CA5B, FBLN2, ADHFE1, LACTB2, PREX2, ITIH5, ARHGAP5, MMD, KLHL13, SLIT3, PARP4, MDFIC, C1QTNF7, SGCG, SNAPIN, PPP1R3C, MLX, ENPEP, POMGNT1, VIM, RAI14, GABARAPL1, GHR, SUCLG2, SLC35F5, SLC30A4, AVPI1, TMEM69, CHRDL1, CLU, APPL1, EEPD1, ADCY6, ACTR6, TOMM7, CFI, ANXA2, ACSS3, EPHX1, RNF181, RTCA, ELP1, KLB, SC5D, TOGARAM1, EDNRB, GPRASP2, HIVEP2, LRP12, LUM, NSMCE1, RORA, ANKRD13C, RABEP1, JAM2, PACRGL, INHBA, PFKFB1, DNAJC19, RIPK2, DISP1, DENND5A, TSC22D3, TUT4, SPARC, MORC4, CLYBL, TXNDC17, SNCG, PDGFD, MEPE, PAX3, KAZALD1, MALSU1, HIBCH, ABCA1, RILP, COL4A1, AR, RAVER2, ECHS1, FHL2, MGST1, EPHX2, RTN4, HSD17B12, NAB1, SPTBN1, GOLPH3L, FABP4, ARRDC3, C8orf34, TMEM150A, HS3ST1, ZFYVE16, DCBLD2, DNASE1L3, SATB2, KPNA5, MOXD1, ACOT9, PLEKHO1, MIEN1, DPY19L4, SPRY1, TM4SF18, TMEM37, ABCD3, DCAF8, MORN2, WDR75, AS3MT, MSR1, VIRMA, SQOR, PODN, SIRT5, COX18, MDH1, TOE1, TXNIP, TVP23B, TIMM10, COPG1, HMCN1, MAPT, TMEM17, ZFPM2, ASPH, NELFE, PLEKHA5, ANGPTL1, RARS1, HILPDA, C1R, SCP2, NDUFB5, COPZ2, FHIT, ENPP1, COPA, TRIM2, BCL6, TOB1, FILIP1L, STXBP6, G3BP2, DCTN1, MKRN2, TSLIG3A, SLC25A20, NGLY1, PRICKLE2, DPH6, MIOS, ATP6V0E1, ORMDL3, TOMM70, COL5A2, CPQ, SAT1, AP4S1, AIG1, GJA1, SMIM8, STAT1, HTRA1, GNAI1, PON2, DGAT2, FGF7, SEC23A, HERPUD1, HAVCR2, SLC25A16, CX3CR1, CDK7, TCAF1, FYN, NDN, RBM28, VPS29, GOLGB1, RRAS2, DLX6, LGR4, ALDOC, PCCA, ZNF570, DLX5, SERTAD4, PSMD12, PRKAG2, UBE2Q1, NDUFB6, TCTN3, REV3L, C2orf76, BTG1, HSBP1, DSEL, RMND1, FAXDC2, IBSP, LAPTM4B, CRIM1, RERG, FAM221A, TBCK, POLR3F, RAB28, DPYSL3, GOSR1, FUCA1, ECM2, RAB1A, NEK4, CDH2, MMP2, VPS13B, NCKAP1, KTN1, CAV2, RRAGA, EGFLAM, P4HA1, TEFM, BTBD10, WSB2, SLC49A4, INSC, DNAH14, B4GALT2, FAM110D, METTL5, COX6A1, PLA2R1, CAPN2, CD63, MTMR2, AGA, DPT, HSPB1, PARK7, DNAL1, PPA1, COPB2, YES1, BTBD8, STX8, CTNNA1, CCDC47, SUB1, RNF139, ADM, PSAT1, AKTIP, EI24, PHLDB2, RHOC, DRC8, LMAN1, TGFBR3, FN1, RETREG1, SRR, CYYR1, PARP16, IFT20, BEND5, MYO1C, DTNA, HSD17B4, MATN2, CLMP, FAM114A1, MRPL47, MAP2K6, SLC2A1, KCNJ8, OLFML2B, SCUBE2, EFEMP1, STX12, CDO1, PJA1, SESTD1, POLDIP2, ADGRL4, FAM149B1, SDF2, SLITRK6, JAG1, PTEN, COL3A1, APLF, PIK3CA, TPM2, BBS7, IL13RA2, RHBDL2, CMPK1, NIPAL2, KDSR, PHTF2, APH1A, SERPINE2, POMC, CALCOCO2, SPA17, RNLS, HADH, MAOB, LPL, TMEM60, AVP, LGMN, DYNLT1, RANBP9, AIFM2, BBS2, STEAP1, RPUSD4, RGS20, NDUFV2, CZIB, ADTRP, PKP4, MED23, FRA10AC1, ALG9, SLC30A7, DYNC2I1, PBX1, NPC2, CITED1, SVEP1, UCHL3, ANXA6, NKIRAS1, BCLAF3, YIPF4, RIT1, CGRRF1, VAT1, CIBAR1, ATAT1, FBLN5, KLHL24, CDC37L1, LEPROTL1, HIGD1B, PIGH, CA13, B3GALNT1, COA3, PDK4, YAE1, SLC26A7, AK3, RUNX1T1, TRMO, DBI, APLP2, SGTB, MAP9, LRRC42, GLB1L, PROKR2, ARHGAP29, SULF1, SNX9, USP3, MGAT1, TMEM87B, IER3, BAP1, OMD, NTPCR, YWHAE, PHGDH, METTL21A, GOLGA4, PPP1R1A, PPARG, CLN5, NID2, VCAM1, CFAP43, EDEM2, CCDC110, PPP2R3A, GSTM3, AKAP12, COPRS, PEX7, KLHDC8B, SIL1, ANXA5, FBXL4, SNTA1, HINT2, HOXA7, IDH1, GRN, CXCL10, EBP, EXT1, PROM1, CCND2, PDZD11, HEBP2, ABCA8, FZD2, CDH11, TEX261, PTCHD1, TLR3, KCNT2, DHRS4, GRSF1, ADGRF5, ACSM5, STARD3NL, CRLS1, MBTPS2, FGFR2, ANK3, IL15, SYAP1, PCK2, GSTK1, ACAA2, CD74, RBPMS, CCDC149, BCO2, TCEAL1, CCDC68, MMP13, STAU2, COL15A1, FZD4, ENOX1, KIT, NUDT6, TMCO1, ATP6V1H, IGFBP4, SLC39A10, PRLR, ITGA8, CTHRC1, RRAD, SERPINF1, CHST9, PLAA, EML4, TLN2, CARD6, BCKDHB, TFG, CTSF, NBAS, MECR, TNN, PLK2, COPS2, OXNAD1, RIGI, HES1, IFT25, NIT1, PECR, CYP20A1, VPS41, DOCK11, DERL2, LARGE1, UNC119, ASAH1, GSS, TERF2IP, PTPDC1, PTH1R, GLS, CCDC126, TMEM126A, OLFML1, DSG4, NDUFS4, NFU1, EFCAB11, VEGFC, PCOLCE2, ATG5, FERMT2, CSNK2B, THSD7A, SEMA6D, RHOBTB1, PSD3, CCDC88A, ZFHX4, MTRES1, PUS10, OSR1, IGF1, PPP2CB, CLCC1, CLDND1, DUSP14, STK3, MCFD2, TMEM263, SMIM20, CAVIN3, DPH5, JMJD1C, PPP2R5A, CABCOCO1, MTUS1, PID1, EMC2, TMEM230, ECHDC3, ADAMTS9, SMYD3, SPIN1, RAB13, BLMH, TTC32, LAMA3, S100B, TXN, VPS4B, KCTD8, ABLIM1, EFHC2, GPC6, USO1, SAR1A, HIBADH, PBLD, AKR1B1, VDAC2, BIN1, PTGFR, PARP11, ETFRF1, PGM3, COL8A1, FBN2, CRYAB, SEC63, ADAMTS5, UTRN, CRYZ, SPP1, UFC1, C4orf33, PAOX, CEP19, MICOS10, TDRD7, EFCAB7, DCN, POGLUT3, MFN1, HACD1, DRAM2, BNC2, RNASE4, BMPER, PEPD, ALDH7A1, RYR3, GRHPR, FMO4, EPB41L5, HP, MGP, IL18, CLASP2, PCDH18, FAM241B, ZFYVE9, ECHDC1, GALNT12, GMPR2, FAM43A, SRPX, NCOA1, HACD2, CIDEA, LPAR4, PTPRD, HTATIP2, ADH5, EYA1, SLC25A32, MYZAP, FER, RBM4, ANXA8, GM2A, TBCE, TXN2, SMURF2, SCARB2, ENAH
Column: 41598_2019_54036_MOESM2_ESM.xlsx-Supp_Table_1-Rabbit_Gene_Name
Caption: Supplementary information

Genes (771): NUDT6, HPR, RPAP3, VEGFC, CGRRF1, RANBP9, DCTN6, PALS1, HSPB2, DNAL1, COA3, MALSU1, COL5A2, FZD6, SLC12A4, CCNG2, ALG6, KLHL24, RETREG1, MBTPS2, FAM114A2, CA13, SNTA1, MDFIC, AMN1, CABCOCO1, C8orf34, VAT1, NFU1, ZFHX4, DCTN3, MECR, SMYD3, PEX13, ADTRP, TMCO1, EFHC2, FABP5, MAP2K6, ST3GAL5, RILP, SLC25A32, PSAT1, PDGFD, VCAM1, CEP15, PEX5, PBX1, LGR4, IER3, RCN1, CDO1, CZIB, MCFD2, DNAJC12, SIL1, RPUSD4, DENND5A, CPED1, CEP19, CLU, HIBCH, PPP1R9A, S100A10, MMP13, APPL1, HTRA1, COX15, ARHGAP12, OMD, ASAH1, SIRT5, GM2A, SEC23A, GOSR1, ANXA5, MAPT, GSTM1, HLA-DRA, NPC2, AR, RABEP1, EML4, SUCLG2, FZD2, CCDC68, ASPH, MARCHF5, SPRY2, RNF13, CTHRC1, FUCA1, PCCA, RYR3, FGF7, CLASP2, C4orf33, ENPEP, PROM1, AIMP1, SULF1, PTGR2, RNF181, INSC, DERL2, KCNT2, RAB1A, CAMSAP2, SYTL2, NDUFV2, EPB41L2, EPB41L5, TMEM126A, SRR, HACL1, DPH5, ADGRL4, MIOS, LUM, CAV1, MIEN1, FAM241B, AK3, TATDN3, HS3ST1, PTPRD, MEPE, DLX5, COL8A1, GSTK1, GPC3, CHRDL1, ARHGAP29, COL4A2, VDAC2, DYNC2I1, WSB2, PHF14, GJA1, RNLS, COL15A1, ADCY6, STK3, LPL, FAM149B1, ITPRID2, PPA1, SEC63, RRAS2, HMCN1, TVP23B, UTRN, PTH1R, GPD1, G3BP2, P4HA1, REV3L, BBS2, PARK7, MOCOS, CHMP5, SHOX2, GPAT3, S100B, SGCG, TMEM237, LACTB2, SLC25A3, CTNNBL1, NPR3, CACNA2D3, BCL6, CALML4, NKIRAS1, ZFYVE9, DPT, SLC35F5, MED23, UNC119, MSR1, SATB2, MORC4, FAM149A, OLFML1, ACADL, ITIH5, EPHX2, ACTR6, WDR75, BAP1, PCOLCE2, FBLN5, GTF3C3, ZNF622, DCAF8, HSPB8, EDNRA, PTPN14, CYP20A1, SGTB, ACADVL, AGA, GHR, APLF, PPARGC1A, HACD1, NTPCR, CDKL2, GMPR2, CPQ, CDH11, COMMD7, SLC26A7, TCEAL1, PPP1R3C, NEK4, KPNA5, RHOBTB1, IL6ST, HIGD1B, GOLGA4, CFAP43, B4GALT2, GDI2, METTL21A, PIAS2, KLB, YIPF4, TLN2, ATOSA, EGLN1, VIRMA, ENPP3, RUNX1T1, CLYBL, USO1, IFT20, RERG, CCDC126, USP3, MTFR1L, FZD4, PLAU, HSPG2, GLB1L, BMP5, TTC32, MSRB3, ABCA8, PPARG, PAOX, ECHS1, TSLIG3A, ACYP1, RIPK2, DAAM1, TMEM263, EBP, SNCG, STARD3NL, FAM25C, PID1, PUS10, P3H2, SERTAD4, COPZ2, IDH1, TCTN3, FAM221A, BCLAF3, DKK1, RAB28, CAV2, ANKEF1, ZCCHC9, HADH, TSC22D3, LEPROTL1, ASPA, OXCT1, ACO1, MGST1, CAPN2, MAOB, SLC25A16, ITGA8, MTRES1, SEPTIN10, BMPER, POGLUT3, FAP, SSR3, PRLR, TLR3, ERLEC1, DPY19L4, MEA1, SEC23IP, ADH5, RNF139, NDUFS4, DNASE1L3, COPA, NFIB, RNASE4, CD63, SFRP2, HSDL2, DCN, ETFRF1, EMC2, EFEMP1, NRP2, FRA10AC1, CX3CR1, RUFY2, ARRDC3, DUSP10, RAB30, IL18, GSS, CNMD, VPS13A, B3GALNT1, CRYAB, WASHC5, TDRD7, PAM, ATP6V1H, TTPA, EFCAB11, TXNDC17, DOCK11, RAVER2, JAM2, WASHC3, NMRK1, SMURF2, HACD2, MKRN2, SPP1, TJP2, ABCD3, CST5, NANS, NPC1, NR1H3, PARP16, AIG1, GRN, DCBLD2, SEMA6D, MLX, HLA-DQB1, ZFPM2, PHTF2, PALMD, IGFBP4, ANKRD13C, ANXA6, HILPDA, HSPB1, PHLDB2, BNC2, RORA, TMEM150A, AVP, VMA12, COX6A1, ANGPTL1, ATP5MF, CLN5, GOLGB1, ALDH7A1, SLC30A7, SERPINF1, HAVCR2, EI24, DGAT2, TMEM69, EDIL3, CLMP, SERPINE2, FBLN2, NTN4, GLS, KIT, OSR1, STAT1, RBM4B, OXNAD1, TEFM, DNAJC21, ZDHHC2, SAP18, GRSF1, GGCX, DCTN1, DPH6, IFT25, DPYSL3, PTGFR, PTPN13, CYB5A, JUN, UCHL3, VDAC1, FBN2, MFN1, ANXA8L1, TSPAN15, LAP3, RPP25L, TOE1, GNAI1, SVEP1, PHGDH, IGFBP6, DDRGK1, PDGFC, EHBP1, KANSL2, KCNJ8, TRIO, SDF2, POMGNT1, CD36, LRIG1, ARHGEF9, ELP1, FERMT2, CHCHD6, EEA1, RRAGA, YTHDF3, UAP1, RTN4, SPARC, AP4S1, PPP2R5A, CDH2, HOXA7, PLOD2, PIK3CA, CCND2, CALCOCO2, FN1, FHIT, SLC39A10, TMEM230, TOMM70, SLC36A2, TMEM87B, HEATR4, TGFBR3, PTCHD1, ATP6AP2, PON2, PANK2, AKR1B1, MIB1, EFCAB7, KAZALD1, MT3, SAT1, COPS2, VPS37A, PRXL2C, LYRM7, DTD2, AMACR, MMP19, LRRC42, COPB2, FGGY, FAM114A1, PARP4, ARHGAP5, PALS2, CCDC88A, ADM, IL13RA2, LGMN, KRCC1, CALU, EMC4, MTUS1, BLMH, PEX7, ECHDC3, KDSR, UQCRQ, ATG5, OMA1, MYO1C, DNAJC19, PTX3, HIVEP2, ACAA2, DHRS4, PROKR2, ALDOC, CLDND1, PTEN, TBCK, SLIT3, MYL9, ZMYM2, RARS1, CDC42BPA, TFG, NDUFB6, EDNRB, COL3A1, DBI, ABCA1, CXCL10, APH1A, SCIN, MTMR2, ECM2, ADGRG6, SLC2A1, VCAN, SMIM8, STAU2, HSD11B2, SLC49A4, PBLD, ENPP1, SPRY1, SPA17, EMC1, CD74, BBS7, COX18, CAVIN3, LMAN1, RAB13, METTL5, TARS3, CCL5, TATDN1, ACSS3, HEBP2, CCDC149, MAIP1, RAI14, ERP44, P4HA2, MITF, BEND6, GSTA1, KLHDC8B, DRAM2, TTC21B, MRPL27, ANK3, PCK2, LARGE1, MGP, MCEE, GSTM3, PLEKHO1, POLDIP2, PLAA, TOGARAM1, UFSP2, CP, ADHFE1, RIGI, SUB1, ADAMTS5, ZNF570, CFI, VPS4B, UFC1, EEPD1, COPRS, GORASP2, DYNC2LI1, SPATA6, SYAP1, RGS20, ZFYVE16, CISD1, FNDC1, PDK4, VPS29, TCAF1, DLX6, CHST9, C2orf76, PODN, COPG1, BTBD8, VTI1B, EYA1, LAMA3, ERCC3, KTN1, FILIP1L, MYZAP, MATN2, TMEM17, NGLY1, PACRGL, PGM3, COPB1, STAMBP, NDN, SNX24, YES1, LEF1, TRIM2, STEAP1, POLR3F, ADAMTS9, ACSM5, ADGRF5, RBM28, NBAS, E2F5, CITED1, QDPR, VIM, NR3C1, PTPDC1, PARP11, PPP2R3A, RIT1, ATAT1, NCKAP1, CA5B, PLA2R1, CCDC110, APOA2, HTATIP2, IBSP, TMEM37, COCH, NID2, CRLS1, JMJD1C, FMO4, CSNK2B, FGFR2, CTSF, CTNNA1, SLC25A33, TRMO, PPP2CB, CCDC47, PDZD11, TEX261, GRHPR, ENOX1, TM4SF18, STX12, MMD, RTCA, ANXA2, LEP, POMC, HSD11B1, TIMM10, TNFAIP6, NELFE, ECHDC1, MRPL47, CYP4V2, JAG1, NAB1, PSMD12, SCARB2, BEND5, CMPK1, PSMB5, RRAD, EGFLAM, PAX3, BCKDHB, MMP2, INSIG2, FYN, DRC8, MDH1, TNN, THRSP, CYYR1, NSMCE1, BCO2, EPHX1, SNAPIN, ULK2, SLC25A20, DYNLT1, PEX3, PPP1R1A, FAXDC2, ORMDL3, VPS41, BTBD10, PIGS, SPTBN1, OLFML2B, GALNT12, PSD3, PLEKHA5, FHL2, LRP12, NCOA1, VWF, HDDC2, RMND1, CIBAR1, NIT1, HSD17B4, RBPMS, FBXL4, SESTD1, TRIP4, TUT4, AIFM2, HIBADH, LAMA4, ATP1B1, TXNIP, CLCC1, SLC30A4, PRKRA, LAPTM4B, APLP2, PLEKHA8, FABP4, AKTIP, COL4A1, ABLIM1, KLHL13, CRIM1, ISM1, PECR, YAE1, C1QTNF7, STXBP6, PRICKLE2, RHBDL2, NUDT9, SAR1A, TMEM59, C1R, CDK7, RAB3GAP2, PFKFB1, DISP1, PPIP5K1, PIGH, PLK2, PCDH18, DUSP14, ROMO1, PREX2, PKP4, EDEM2, SCUBE2, HERPUD1, ATP6V0E1, TSPAN12, SQOR, BTG1, IL15
Column: 41598_2019_54036_MOESM2_ESM.xlsx-Supp_Table_1-Human_Ensembl_Gene_ID
Caption: Supplementary information

Paper: PMC6874537
